Gene lists read by software from the paper's tables and supplementary files (Rummagene). Names were converted to human gene symbols, whatever the organism studied; row order is not kept.

Genes (10): ZEB1, FOXQ1, FOXC2, ZEB2, FOXM1, SNAI1, TWIST1, PROX1, TWIST2, SNAI2
Column: cancers-09-00171.nxml--Factors
Caption: (miRNAs) regulate the epithelial phenotype and EMT by inhibiting the expression of EMT regulators (**Table 2**)  Micro-RNAs (miRNAs) involved in EMT in colorectal cancerZEB1, ZEB2HOXA5SLUG, ZEB1, IL-6RE-CadherinITGβ4TWIST2ZEB2SIX1JAG1/Notch2TGFβSOX4SP1CYP7B1MMP-2DDB2CREBKLF4

Genes (11): HOXA5, SIX1, SP1, SOX4, KLF4, ZEB2, CYP7B1, DDB2, CREB1, TWIST2, MMP2
Column: cancers-09-00171.nxml--Target_Genes

Paper: PMC5742819
